Paper: PMC11285958
Gene lists read by software from the paper's tables and supplementary files (Rummagene). Names were converted to human gene symbols, whatever the organism studied; row order is not kept.

Column: pone.0307943.s001.pdf-13-Unnamed_0
Genes (9): DLL1, DLL3, DLL4, JAG1, JAG2, NOTCH1, NOTCH2, NOTCH3, NOTCH4
